Paper: PMC5051541
Gene lists read by software from the paper's tables and supplementary files (Rummagene). Names were converted to human gene symbols, whatever the organism studied; row order is not kept.

Column: v1.xml-Table_2-Pgx
Genes (15): SLC29A4 PRKAB1 ATM A4GALT PRKAB2 STK11 SLC22A3 SLC22A2 PRKAG2 SLC47A1 PRKAG3 PRKAG1 GCKR SLC47A2 PRKAA2
